Paper: PMC8572719
Gene lists read by software from the paper's tables and supplementary files (Rummagene). Names were converted to human gene symbols, whatever the organism studied; row order is not kept.

Column: main.nxml--mRNA
Caption: real-time PCR was performed with Thunderbird qPCR Mix (Toyobo) and the primers shown in **Table 2**  List of primer sequences used in quantitative real-time PCRBDNFGDNFNGFVEGFIGF1FGF2NT-3β-actin
Genes (7): BDNF VEGFA FGF2 NTF3 IGF1 GDNF NGF
